Source: Rummagene, which extracts columns of genes from supplementary tables. Genes are given as human symbols even where the study used another organism, and not in the table's order.

Genes (54): ADAMTS19, ADGRG2, ANK2, ARID1A, ARNT, ATM, BCAN, BPTF, BRWD3, BUB1B, CDC27, CNTN3, CTNND2, DMRTB1, DPP10, DSCAM, FN1, FRS2, FUBP1, GDF10, GRHL2, GRIK5, IL32, INTS11, KDM4C, KLF4, KMT2B, LIPE, MUC6, NBEA, NR1D1, OR10G9, PBRM1, PCBD1, PDS5A, RAD54B, RET, SACM1L, SACS, TCEA2, TEKT4, TEKTL1, TFAP2E, TM7SF3, TP53, TRIB2, TRIM50, UGDH, UHMK1, USP25, VPS35, XPO6, YY1AP1, ZNF285
Column: vdaa173_suppl_supplementary_tables.xlsx-Supp_Table_2_Primers_Probes-Gene
Caption: Click here for additional data file

Genes (336): AAAS, AADAC, ABCA13, ABCA6, ABCC10, ABCG1, ADAM22, ADAMTS19, ADCY2, ADCY6, ADGRE3, ADGRG1, ADGRG2, ADGRV1, AEBP1, AGXT, AIM2, AKAP10, ALMS1, ANGPTL1, ANK2, ANK3, ANKRD12, ANO5, AOAH, ARHGAP9, ARID1A, ARID1B, ARNT, ARSK, ATM, ATR, B3GALNT2, BCAN, BEST4, BPTF, BRPF1, BRWD3, BUB1B, C14orf180, C6, C9, CALHM1, CALML5, CASP4, CATSPER4, CCDC141, CCDC60, CCDC88C, CCNC, CCSER1, CD163, CDAN1, CDC27, CDRT4, CFAP47, CFAP57, CHERP, CHIC1, CHM, CLIC4, CLK1, CNTN3, CNTROB, COL19A1, COL7A1, COX5B, CPNE8, CPSF1, CREBZF, CTNNA3, CTNND1, CTNND2, CWF19L2, CYP4F12, CYP8B1, DCAF10, DDI1, DDX1, DIPK2B, DLC1, DLGAP2, DLL3, DMBT1, DMRTB1, DNAH11, DNAH17, DNAH2, DNAJC6, DOCK4, DPP10, DSCAM, DSE, DUS1L, EBF1, ECPAS, EEF2K, EFCAB6, EFHB, EHD2, EIF3CL, ELF5, EPHB4, EZR, FAM53B, FGF9, FHDC1, FLCN, FN1, FOXA1, FRS2, FUBP1, FZD7, GABARAP, GALNT9, GATAD2B, GDF10, GDF2, GFRA3, GMNN, GNL1, GP6, GPM6B, GRB2, GRHL2, GRIA4, GRIK5, GSTCD, HCN4, HELZ, HLA-DQB2, HOXB7, HPSE, HS6ST1, HSD17B7, HSPG2, HTATSF1, IL32, INCENP, INTS11, JAKMIP3, JAML, JMJD4, KANSL2, KCNE1, KCNG4, KCTD12, KCTD16, KDM4C, KDM8, KIAA1549, KIF16B, KLF4, KLHL28, KLHL5, KMT2A, KMT2B, KMT5C, KRT19, KRTAP4-7, LEP, LETM2, LIPE, LMAN2L, LPO, LRFN2, LRRIQ3, LTBP2, LYST, MAP3K2, MARS2, MAST3, MCF2L, MCM10, MECOM, MLANA, MLIP, MLLT10, MMRN2, MSH4, MTARC2, MUC16, MUC19, MUC6, MYH8, NADK, NBEA, NCOR1, NCOR2, NFAT5, NKD2, NKX2-2, NOL8, NOX4, NPEPPS, NR1D1, NRP2, NSD2, NUDCD1, NUP50, OBSCN, OR10G9, OR10Z1, OR4C15, OR51L1, OSCP1, PACSIN1, PANK3, PBK, PBRM1, PCBD1, PCDHGB4, PCED1B, PCNX1, PDS5A, PEAK3, PIEZO2, PIGO, PIK3CG, PIN4, PKHD1, PLA2G7, PLEC, PLPPR4, PNISR, PORCN, POU6F2, PRAM1, PRDM1, PRKAG3, PRMT8, PRMT9, PRRX1, PRSS57, PSIP1, PTCHD4, PTEN, PTPN21, PTPRN2, PTPRS, PTRH1, RAD54B, RANGAP1, RASGRP4, RBM24, RET, RHAG, RIMS1, RPN2, RSPH4A, RSPO1, RTKN2, RTL5, RYR3, SACM1L, SACS, SCN4A, SECISBP2, SETD2, SETD6, SF3B1, SLC15A2, SLC7A14, SMIM24, SNAI2, SNX20, SON, SPHKAP, SSH3, STAT4, STK36, SUGT1, SURF6, SYNE1, SYNE2, TAF1L, TAS2R38, TBC1D12, TCEA2, TDG, TEKT4, TEKTL1, TFAM, TFAP2E, TGM3, TLE3, TLR8, TM7SF3, TMC8, TMEFF1, TMEM120B, TMEM128, TMEM130, TMEM232, TMPRSS5, TMT1A, TMT1B, TOX2, TP53, TRIB2, TRIM50, TRIM55, TRIM71, TTLL2, TTN, UACA, UFL1, UGDH, UHMK1, USP25, USP28, USP34, USP44, UTP20, VAV3, VCPIP1, VPS35, VRK2, VWDE, WDCP, WNT10B, XPO6, YAE1, YY1AP1, ZCWPW2, ZFP91, ZKSCAN3, ZKSCAN8, ZMYND8, ZNF19, ZNF211, ZNF285, ZNF334, ZNF565, ZNF716, ZNF804B
Column: vdaa173_suppl_supplementary_tables.xlsx-Supp_Table_3_Whole_Exome_Data-Gene_Symbol
Caption: Click here for additional data file

Genes (57): ADAMTS19, ADGRG2, ANK2, ARID1A, ARID1B, ARNT, ATM, BCAN, BPTF, BRWD3, BUB1B, CDC27, CNTN3, CTNND2, DMBT1, DMRTB1, DPP10, DSCAM, FN1, FRS2, FUBP1, GDF10, GRHL2, GRIK5, IL32, INTS11, KDM4C, KLF4, KMT2B, LIPE, LYST, MUC6, NBEA, NR1D1, OR10G9, PBRM1, PCBD1, PDS5A, RAD54B, RET, SACM1L, SACS, TCEA2, TEKT4, TEKTL1, TFAP2E, TM7SF3, TP53, TRIB2, TRIM50, UGDH, UHMK1, USP25, VPS35, XPO6, YY1AP1, ZNF285
Column: vdaa173_suppl_supplementary_tables.xlsx-Supp_Table_4_ctDNA_Data-Gene_Name
Caption: Click here for additional data file

Paper: PMC7850091
